Paper: PMC13181220
Gene lists read by software from the paper's tables and supplementary files (Rummagene). Names were converted to human gene symbols, whatever the organism studied; row order is not kept.

Column: v1.xml-Table_2-Proteinsymbol
Genes (10): C1GALT1, CGGBP1, ENKD1, H1-1, H1-10, H3C1, MMP8, PPHLN1, SPMIP9, TUBGCP4
